Paper: PMC13728201
Source: Rummagene, which extracts columns of genes from supplementary tables. Genes are given as human symbols even where the study used another organism, and not in the table's order.

Column: 42003_2026_10501_MOESM1_ESM.pdf-18-Unnamed_1
Genes (24): ACTC1, ANGPTL2, ATP1B1, ATP2A2, CHRNA1, CHRND, CHRNG, DLL1, FOXO1, FOXO4, HMCN2, MB, MYBPH, MYH7, MYH8, MYLK2, OBSL1, PLAU, PPARGC1A, SLN, TNNC1, TNNI1, TNNT1, TPM3

Column: 42003_2026_10501_MOESM3_ESM.xlsx-figure_2_a-Unnamed_1
Genes (45): ACTC1, ADORA1, ATP1B1, ATP2A2, CHRNA1, CHRND, CHRNE, CHRNG, EHD3, HMCN2, ITGA2, KCNA1, KCNE5, KCNJ2, KCNJ8, KCNMA1, LMOD1, LMOD2, MAP2K3, MYBPH, MYH11, MYH6, MYH7, MYH8, MYL2, MYLK2, NCF1, NOS1, NPY1R, OBSL1, PAWR, PDE4D, PSEN2, PTAFR, RGS2, SCN2B, SCN3B, SPHK1, STC1, TCAP, TIFAB, TNNC1, TNNI1, TNNT1, TPM3

Column: 42003_2026_10501_MOESM5_ESM.xlsx-gm_con_vs_Alk4_CKO-Unnamed_1
Genes (16): APOLD1, EFNA1, HBEGF, IER5, MAFF, NNAT, PLAU, PRICKLE1, SLC38A2, SLC4A8, SOX18, SPATS2, TMEM117, TPH1, TRIB1, ZFP36

Column: 42003_2026_10501_MOESM5_ESM.xlsx-gm_con_vs_Alk5_CKO-Unnamed_1
Genes (40): ANKRD2, ATOSA, ATXN7L2, BTG2, CIDEC, CISH, CKLF, CXXC5, DOC2B, ERRFI1, FKBP5, FOXO6, FRAT2, GADD45G, GAMT, GGTA1, HBEGF, HOGA1, HP, HTRA1, IL6R, INVS, JUN, KLF15, KLHL38, LCN2, LVRN, MAFB, MAFF, MUSK, RNF169, SESN1, SLC25A30, SLC39A14, SOX9, TPPP, TRIB1, TRIM63, VASH2, WDFY1

Column: 42003_2026_10501_MOESM5_ESM.xlsx-sol_con_vs_dKO-Unnamed_1
Genes (228): ABR, ACVR1B, ADCY1, ADGRG3, AFF1, AGRP, AGT, AHNAK2, AK4, ALDH16A1, ALDH3B1, ANAPC16, AP4E1, APOLD1, ARHGAP10, ARHGAP23, ARHGAP8, ARL4A, ART3, ATF4, ATP1A1, B4GALT1, BCL2L1, BHLHE40, CAMKK2, CCR2, CDC37L1, CEBPB, CEBPD, CEP192, CHKA, CHST3, CIITA, CKLF, CLK4, COL7A1, CPEB1, CSRNP1, CXXC5, CYP1A1, DDIT4, DDIT4L, DENND3, DLL1, DNAJB5, DOC2B, DUSP16, DUSP26, ERCC1, ERCC5, EVI2A, FADS6, FAM107A, FAM117B, FAM13A, FBP2, FDXR, FKBP5, FOS, FOXF1, FOXO1, FXYD6, FZD5, FZD8, GADD45B, GPRC5A, GPRC5C, GREB1, HIF3A, HOPX, HR, HS2ST1, IFRD1, IGFBP5, IGSF21, IL1R2, IL6R, INSIG1, INVS, IP6K3, IQGAP2, IRF2BP2, IRF5, KANK2, KATNAL2, KIZ, KLF15, KMT5A, LANCL3, LCN2, LDLRAD3, LMOD2, LPIN1, LRG1, LRRC8A, LRRC8C, LRTM2, LVRN, MAFF, MAP2K3, MAP3K6, MAP7D2, MB, MCTP2, MEX3B, MFHAS1, MGST1, MID1IP1, MIDN, MKNK1, MMP11, MSMP, MYLK2, MYO1G, NAV2, NCS1, NEK10, NEK7, NEURL3, NFIL3, NFKBIA, NHLRC1, NOS1, NR4A3, NT5E, P4HA2, PACSIN1, PAK1, PALS1, PARP10, PAWR, PDE7A, PDGFA, PELI1, PGM1, PHYHD1, PIK3IP1, PLA2G4E, PLAUR, PLIN4, PLOD2, POU2F2, PPARA, PPP1R13L, PPP1R3C, PPP2CB, PREX1, PRKAB2, PRKAG3, PRR12, PSEN2, PTGIR, PTPN14, PTPN7, PTTG1IP, RAD51D, RAMP3, RASD1, RASIP1, RGS2, RHOB, RIN3, RNF144B, RNF169, RNF213, RPS6KA1, SACK1G, SBK1, SCN2B, SESN1, SETDB2, SGK1, SH2B2, SH2B3, SIX1, SLC12A4, SLC19A2, SLC25A25, SLC45A4, SLC4A8, SLC60A1, SLC6A9, SLC7A2, SLC7A8, SLN, SMAD9, SORT1, SOX17, SOX18, SOX7, SPG7, SPHK1, SPI1, SPOCK2, SPON1, SPRY4, SRSF4, STBD1, STC1, STK32C, SUN2, SYN2, SYNJ2, SYT12, TAMALIN, TANC1, TDRD7, TES, TIMELESS, TINAGL1, TIPARP, TK2, TMCC3, TNFSF10, TNS2, TRIB1, TRIM13, TSPAN15, TTYH2, UCP2, USP20, VASH2, WBP1L, WNK2, YPEL2, ZBTB16, ZCCHC24, ZFP36

Column: 42003_2026_10501_MOESM5_ESM.xlsx-sol_con_vs_Alk4_CKO-Unnamed_1
Genes (17): ACVR1B, APOLD1, ARRDC3, DLL1, EPHB4, ERRFI1, GADD45B, MOB3C, MUSK, SLC25A33, SLC4A8, SOX18, SOX7, TENT4A, TIPARP, TMEM117, TRIB1

Column: 42003_2026_10501_MOESM5_ESM.xlsx-sol_con_vs_Alk5_CKO-Unnamed_1
Genes (46): ALDH16A1, ARL4D, BAHCC1, BCL2L1, BTG2, CCDC181, CEBPB, CEBPD, CYB561, DDIT4, DLL1, DOC2B, DUSP26, ENC1, ERCC1, ERRFI1, GADD45B, GADD45G, GPRC5B, IL6R, INVS, KLF15, LCN2, LRRC8A, MAFB, PCK1, PDE10A, PHYHD1, PPARGC1B, PPP1R3C, RASD1, RHOB, RNF169, SETDB2, SGK1, SLC22A3, SLC25A33, SLC35E4, SLC39A14, SOX17, SPSB1, TIPARP, TK2, TRIB1, TRIM63, ZFP36
